Paper: PMC8519718
Source: Rummagene, which extracts columns of genes from supplementary tables. Genes are given as human symbols even where the study used another organism, and not in the table's order.

Column: ECAM2021-6486287.nxml--No
Caption: ability to the ligands except ABL1 and FASP3 genes, which had low docking scores (**Table 3**)  DRD docking with the component scoreC2C3C1C11C10C7C4C5C6C9C8C12
Genes (8): C12orf57, C2, C3, C4A, C5, C6, C7, C9
